Paper: PMC10557628
Source: Rummagene, which extracts columns of genes from supplementary tables. Genes are given as human symbols even where the study used another organism, and not in the table's order.

Column: media-1.docx-1-Gene
Caption: after NGS analysis of the RVFV resistant GeCKO-A549 cells for siRNA gene knock-down studies (**S1 Table**)
Genes (7): EMC3 EXOC4 WDR7 SLC35B2 LRP1 CT47A1 GAPDH
